Gene lists read by software from the paper's tables and supplementary files (Rummagene). Names were converted to human gene symbols, whatever the organism studied; row order is not kept.

Genes (13): FAU, HTR1E, RPS18, RPS19, RPS20, RPS21, RPS23, RPS24, RPS25, RPS26, RPS27, RPS28, RPS29
Column: 41467_2025_65060_MOESM1_ESM.pdf-0-S17

Genes (57): ATP5MC2, ATP5MG, CHMP2A, COX6B1, COX8A, DSTN, EEF2, ELOB, FAU, GABARAP, LAMTOR4, NDUFS5, OAZ1, PEBP1, PFDN5, RPL10A, RPL11, RPL12, RPL13, RPL13A, RPL14, RPL18, RPL19, RPL24, RPL27A, RPL3, RPL30, RPL31, RPL35A, RPL36, RPL36AL, RPL37, RPL37A, RPL38, RPL4, RPL5, RPL7A, RPL8, RPLP0, RPLP2, RPS14, RPS17, RPS19, RPS2, RPS20, RPS23, RPS25, RPS29, RPS4X, RPS5, RPS6, RPS7, SLIRP, TPT1, UBB, UBL5, UQCR11
Column: 41467_2025_65060_MOESM4_ESM.xlsx-dGCNA_modules-beta_cells-Supplementary_Data_2_dGCNA_modules_for_beta_cells

Genes (41): ABCA5, APLP2, ATP6AP1, ATRAID, CADM1, CD59, CLDN7, COX6A1, COX7C, CTSA, CUTA, CYB5D2, DDOST, DHRS7, DZIP3, ELAPOR1, ERLEC1, ESYT1, GAA, GRN, KRTCAP2, LAPTM4A, LRPAP1, MYO1D, NDFIP1, NDUFA13, OCIAD1, PLD3, PON2, PPT1, PSAP, PSMD1, RUFY3, SIL1, SPCS1, SYT7, TAPBP, TMED4, TMEM205, WDR83OS, ZRANB2
Column: 41467_2025_65060_MOESM4_ESM.xlsx-dGCNA_modules-beta_cells-Unnamed_1

Genes (60): ARG2, ASNS, BCL7B, BIRC2, BRAP, CEBPG, COG5, CRCP, DCAF12, DCAF5, DDIT3, DDIT4, DNTTIP2, EIF1, EIF2S2, EIF4EBP1, ELF3, GOT1, GPN3, GRAMD2B, H2AJ, H2BC21, HSF2, LRRC58, LYPLA1, MAP2K1, MAP7, MBOAT7, MIER1, MTHFD2, NAMPT, NBR1, NOP56, NOSIP, NRBP1, NT5C3A, PALLD, PCK2, PTP4A1, RAD21, RBCK1, RNF187, RTCA, SEPHS1, SMC4, SPIRE1, SYNCRIP, TBPL1, TCAIM, TCEA1, TEX30, THUMPD1, TRIB3, UGDH, VAPA, XPOT, YARS1, ZFAND1, ZFAND5, ZNF770
Column: 41467_2025_65060_MOESM4_ESM.xlsx-dGCNA_modules-beta_cells-Unnamed_2

Genes (60): AAAS, ABHD15, ACTN1, AGPAT2, ARAF, ARHGEF10L, CAPN2, CARHSP1, CD82, CDC73, CDH1, COQ8A, DHRS3, DMKN, DPP8, EPS8L2, FNDC3A, GADD45G, GNB2, GNL3, IFT46, IGFBP7, LLGL2, MAPKAPK5, MARCKS, MAX, MLLT10, NCOA6, NHERF1, OBSL1, ODF2L, PFKL, PHF23, PLAAT3, PLOD1, PPHLN1, PREP, PTMS, PXK, QNG1, SETD2, SLC4A2, SRPK2, SYT4, TIMM22, TMED6, TMEM176A, TMEM176B, TRMO, TRMT6, TUBGCP4, TXLNA, UBE2J2, USF3, USH1C, USP8, VEZT, WASL, WDR55, ZNF346
Column: 41467_2025_65060_MOESM4_ESM.xlsx-dGCNA_modules-beta_cells-Unnamed_3

Genes (32): ABCC8, ATP2A3, ATP5F1A, CIROZ, EID1, ELMO1, ERO1B, G6PC2, GAD2, GNAS, KCNK16, LSAMP, MLXIPL, NDUFB2, OLFM2, PAM, PCSK1, PCSK2, PFN2, PRCP, PRKAR1A, REX1BD, SCD5, SCG3, SCGN, SLC30A8, SLC7A8, SPINT2, STXBP1, SURF4, SYT13, UQCRC1
Column: 41467_2025_65060_MOESM4_ESM.xlsx-dGCNA_modules-beta_cells-Unnamed_4

Genes (74): ANP32B, ARL1, ARL4D, BCKDK, BCL2L13, BTG1, C11orf58, CCNL1, CHCHD7, CHMP1B, CNOT9, DARS1, DDX3X, DDX50, DERA, DYNC1LI1, EBNA1BP2, EIF5A, EIF5AL1, EPB41, EXOSC1, FAM3C, FLOT2, FNTA, GATAD1, GINM1, H3-5, HNRNPDL, HNRNPUL1, IDH2, ITGB3BP, KCTD6, LSM7, LUC7L2, MAPRE1, MPHOSPH10, MPLKIP, MRPS2, NBDY, NELFE, PAFAH1B1, PDCD6IP, PFKP, PLSCR1, POLE3, POLR2H, PPP4R3B, PSMB2, PTPN3, RBP4, RPS27L, SENP7, SHMT2, SMARCA5, STX5, SYPL1, TMBIM1, TMEM134, TMEM18, TMEM68, TRAPPC4, TRAPPC6B, TTC9C, UBA2, UBE3A, USP30, VMA21, VPS4B, WARS1, WDR48, ZBED5, ZFPL1, ZNF24, ZNF585A
Column: 41467_2025_65060_MOESM4_ESM.xlsx-dGCNA_modules-beta_cells-Unnamed_5

Genes (110): ALKBH7, ANAPC11, ARL2, ARL3, ATOX1, ATP5IF1, ATP5MC3, ATP5MJ, ATP5PD, ATP5PO, C18orf32, C1D, CHMP5, CMC1, CNP, COMMD6, COX14, COX17, COX5A, COX5B, COX6C, COX7A2, COX7A2L, CSNK1A1, DLD, EDF1, EIF2AK1, ENO2, ERP29, FIS1, FKBP3, GNG4, GRHPR, GTF2A2, GTF3C6, HMGN1, HMGN2, HSBP1, LAMTOR1, LSM4, METTL5, MGST3, MPC2, MPV17, MRPL20, MRPL33, MRPL53, MYL12A, NAPA, NDUFA7, NDUFA8, NDUFAF8, NDUFB1, NDUFB10, NDUFB11, NDUFB3, NDUFB4, NGRN, NTPCR, NUDCD2, OAZ2, OCEL1, PARK7, PCBD1, PCP4, PGK1, POLR2E, POLR2I, POLR2L, PPIA, PRDX2, PRDX5, PRMT2, PSMA1, PSMA6, PSMB1, PSMB5, PSMC2, PTGR1, RAB1A, RAB3A, RAB5C, RBX1, ROMO1, S100A11, SCP2, SELENOH, SELENOW, SERPINB6, SNRPD3, SNRPE, SRP9, SSBP1, SUMO2, SUMO3, TCEAL8, TIMM17B, TMEM141, TMEM14B, TOMM22, TRAPPC1, TSR2, TXN, UQCRQ, UROS, VCP, VPS29, VPS72, WBP2, ZCRB1
Column: 41467_2025_65060_MOESM4_ESM.xlsx-dGCNA_modules-beta_cells-Unnamed_6

Genes (42): ABHD14A, ACAT1, ACLY, ATP6V0E2, BMP5, CASR, CD14, CDIPT, CYP27A1, DPM3, FFAR1, GCK, GPAA1, HEPACAM2, LDOC1, LGALS3BP, LMO1, MAFA, MAFB, NCSTN, NEUROD1, NPTX2, PAPSS2, PDX1, PFKFB2, PLP2, PSMB3, RAB11B, RAB1B, RASD1, RASGRF1, RIN2, RNF130, RPH3AL, RPN2, SERPINB1, SLC25A34, SNX14, THYN1, TIMM23, TMEM37, TSC22D1
Column: 41467_2025_65060_MOESM4_ESM.xlsx-dGCNA_modules-beta_cells-Unnamed_7

Genes (81): ADGRG1, ALDH1A1, ANXA11, AP1G2, ARHGEF3, ARL15, ATP1B1, B9D1, BEX4, BLOC1S1, BTG2, CAMK2N1, CCDC32, CD47, CDC42BPA, CDC50B, CDKN1A, CHRAC1, CISD3, COMT, COPS7A, CYREN, DBI, DDR1, DEPP1, DUSP1, DYNLL1, DYNLT1, EGR1, FAM219B, FOS, GOLM2, GRSF1, GSTO1, GSTO2, HMGN3, ID1, ID2, ID3, ID4, IER3, ISL1, JUNB, KLF10, LGMN, MAGED2, MAPK1IP1L, MDH1, MICU2, MOCS2, MORN2, MRPL12, NIT1, NME3, NPTN, OSTF1, PAFAH1B3, PAX6, PDCD4, PFDN4, PKM, PLK2, PSMG3, RGS4, RHOBTB3, RNASET2, RNF220, SAMD11, SCAMP5, SKIL, SMAD7, SPINT1, TK2, TMED1, TMED7, TMEM175, TNFRSF1A, TSPAN31, TUBGCP5, UXT, WDR6
Column: 41467_2025_65060_MOESM4_ESM.xlsx-dGCNA_modules-beta_cells-Unnamed_8

Genes (50): ACO2, AP1M2, AP1S1, BBX, BLVRA, C5orf24, CBX3, CHURC1, CNOT7, COA5, COMMD8, CREBL2, DAP3, DCTN6, DPY30, ECHS1, EEF1E1, ETFRF1, GLOD4, GOT2, H4C3, HAT1, HAX1, HCFC1R1, IPO9, LDLRAP1, MED29, MRPL15, MRPS11, NDUFAF3, NFYC, NIPSNAP1, NIPSNAP3A, NKX2-2, PCYOX1, PDK3, PRMT6, PSMA3, PUF60, RAB6A, RAP1GAP, RAP1GAP2, RNASEH2C, SCOC, SLC25A39, SLC35F6, TIMM50, TIMMDC1, TUBA1A, TUBA1B
Column: 41467_2025_65060_MOESM4_ESM.xlsx-dGCNA_modules-beta_cells-Unnamed_9

Genes (53): AAMP, ACADM, ALDOC, ANXA6, APMAP, ARFIP2, ARHGDIA, ARLN, BNIP3L, BROX, CCNH, CCS, CCT7, CLNS1A, DARS2, DCK, DDX17, DHPS, DLGAP4, DNAJA3, EDARADD, ENO1, ERG28, FTO, GC, GCG, HIKESHI, HMGCL, LYRM9, MRPL48, MRPL49, MRPS16, NDUFB5, NDUFV1, NHP2, PAICS, PGAM1, PGLS, PITHD1, PLPBP, PMVK, POLD2, PYCR2, RNF11, SPRYD3, TALDO1, THTPA, TMCO1, TOLLIP, TPI1, UBE2I, UBE2N, VAMP8
Column: 41467_2025_65060_MOESM4_ESM.xlsx-dGCNA_modules-beta_cells-Unnamed_10

Genes (101): A1CF, ABHD15, ACOX2, ADAMTSL2, AMOTL1, ANKRD37, APOL4, ARG2, ARL4D, ARRDC3, ASTN1, BNIP3, C1R, CCBE1, CD82, CGN, CHL1, CIART, CITED2, CLTRN, COL6A2, CTTNBP2, DGKB, DKK3, DNA2, DPYSL3, ENO2, ERICH3, ERO1A, FAIM2, FAM163A, FFAR4, FGD6, FN1, FRAS1, FRMD4A, FTCD, GABRA2, GAS6, GOLT1A, HILPDA, HLA-DQB1, HNRNPU, IGFBP3, KCNAB2, KCNH8, LAMA5, LSAMP, MAB21L4, MAST1, MBOAT4, MDFIC, MOV10, MSN, MUC1, MYOF, NDRG1, NFIB, NPNT, NPY, NRSN1, NTNG1, NTRK2, ONECUT2, P3H4, P4HA1, PCOLCE2, PHLDB1, PPFIBP2, PRICKLE2, PRSS50, PTP4A3, RAMP3, SAMD5, SCN3A, SH3BP4, SIPA1, SLC2A1, SLC4A4, SLC7A14, SMAD9, SMPDL3A, SPON2, ST8SIA1, SYT1, TBX2, TCEAL6, TDRD5, TEP1, TF, TIMP3, TMEM130, TMEM132C, TMEM59L, TPI1, TSHR, UNC5B, UNC5C, VDR, ZNF395, ZNF827
Column: 41467_2025_65060_MOESM4_ESM.xlsx-beta_cell_DEGs-Supplementary_Data_2_Differentially_expressed_genes_in_beta_cells

Genes (92): ATP5F1E, ATP5IF1, ATP5MC2, ATP5ME, ATP5MF, ATP5MG, ATP5MJ, ATP5MK, ATP6V1E1, BEX2, COX17, COX5B, COX6C, COX7B, COX7C, COX8A, DRAP1, EEF1A1, ELOB, FIS1, FKBP2, FTH1, FTL, GABARAP, GPX4, GUK1, H2AJ, NDUFA1, NDUFA2, NDUFA3, NDUFB1, NDUFB3, NDUFB4, OST4, PEBP1, POLR2L, ROMO1, RPL11, RPL12, RPL13, RPL13A, RPL14, RPL18, RPL19, RPL23, RPL23A, RPL24, RPL26, RPL27, RPL27A, RPL3, RPL30, RPL31, RPL34, RPL35A, RPL36, RPL37, RPL37A, RPL38, RPL41, RPL5, RPL8, RPLP0, RPLP1, RPLP2, RPS11, RPS12, RPS13, RPS14, RPS15, RPS18, RPS19, RPS23, RPS24, RPS25, RPS3, RPS4X, RPS6, RPS7, RPS9, SERF2, SLIRP, SNRPD2, TMA7, TMEM258, TPT1, TRMT112, UBA52, UBL5, UQCR11, UQCRQ, WDR83OS
Column: 41467_2025_65060_MOESM8_ESM.xlsx-dGCNA_modules_alpha_cells-Supplementary_Data_6_dGCNA_modules_for_alpha_cells

Genes (128): AAMP, ADSL, ANXA5, ANXA7, AP2M1, ARF1, ASAH1, ATIC, ATP5F1C, ATP6V1B2, BTF3, BZW1, C11orf58, C14orf119, C1QBP, C5orf15, CACYBP, CALM2, CCT5, CD164, CD46, CLIC1, CLTA, CNBP, CNIH1, COMMD8, CSDE1, DDX24, DLD, DSTN, EIF3H, EIF4G2, EPCAM, ERP44, GHITM, GNG10, GNS, GOT2, H2AZ1, H3-3B, H3-5, HADHB, HBS1L, HDAC2, HM13, HSPA8, HSPA9, HSPB1, ITGB1, ITM2B, LMBRD1, LMCD1, MAP1LC3B, MAP1LC3B2, MAPRE1, MGST3, MMADHC, MOB4, MRFAP1, MRPL13, MRPL36, MYL12B, NAE1, NDUFA9, NDUFB9, NPTN, PAIP2, PAPOLA, PDIA3, POMP, PPA1, PPP1CB, PRDX3, PSMA2, PSMA3, PSMB1, PSMD8, PTGES3, QPCT, RAB2A, RAB7A, RAN, RAP1B, RBM4, REEP5, RER1, RTN3, SARAF, SCOC, SLC25A3, SLC25A4, SNAP25, SNX3, SRI, SRP9, SYT5, TAGLN2, TCP1, TM2D3, TM9SF1, TM9SF2, TMBIM6, TMED2, TMEM163, TMEM179B, TMEM208, TMEM230, TMEM33, TMEM50A, TMEM59, TMF1, TMOD1, TMX1, TMX2, TSPAN3, TVP23B, UNC50, UQCRFS1, VAPA, VDAC1, VDAC2, VMP1, VPS29, YIF1A, YIPF6, YWHAH, YWHAQ, ZNF706
Column: 41467_2025_65060_MOESM8_ESM.xlsx-dGCNA_modules_alpha_cells-Unnamed_1

Genes (33): ALDOA, ALDOC, ARLN, ARRDC4, BNIP3, CFC1, EDARADD, ENO1, ENO2, FYRD1, GAPDH, KL, LDHA, MTFP1, NDRG1, P4HA1, PAFAH1B1, PDCD4, PDK1, PFKL, PFKP, PGK1, PLOD2, RSL24D1, S100A10, SCD, SEC61G, STC2, SYNPO, TMEM45B, TPI1, TSC22D1, ZNF395
Column: 41467_2025_65060_MOESM8_ESM.xlsx-dGCNA_modules_alpha_cells-Unnamed_2

Genes (45): ALG11, ATP1B1, ATP6AP2, BTF3L4, C1GALT1C1, CALR, CHGB, CLDN7, CPE, CTSL, CXCL16, DGUOK, EXT2, FKBP11, GPX3, HSP90B1, IER3IP1, MAGT1, MUC13, MYDGF, NT5DC1, P4HB, PAM, PDGFRL, PDIA4, PDIA6, PDK4, PLOD3, PRDX4, PSMD5, RGS9, RHBDD2, RPN2, SAR1A, SCG2, SEC24D, SEZ6L, SLC35B1, SLC39A11, SORBS2, SURF4, TMED10, TMED3, TMED9, WHR1
Column: 41467_2025_65060_MOESM8_ESM.xlsx-dGCNA_modules_alpha_cells-Unnamed_3

Genes (14): AK4, BEND5, BNIP3, CACNG4, CTXN2, DPEP1, FABP5, LTBP4, MAST1, NDRG1, P4HA1, SLC2A1, SLC6A17, URB1
Column: 41467_2025_65060_MOESM8_ESM.xlsx-alpha_cell_DEGs-Supplementary_Data_6_Differentially_expressed_genes_in_alpha_cells

Genes (6): ATF4, ATF6, CEBPG, DDIT3, INS, XBP1
Column: 41467_2025_65060_MOESM11_ESM.xlsx-Fig5K_CEBPG_KD_h_islets-Figure_5K

Paper: PMC12559761
